Source: Rummagene, which extracts columns of genes from supplementary tables. Genes are given as human symbols even where the study used another organism, and not in the table's order.

Genes (9): MYH2 MYOG MYH1 MYH4 MYOD1 GAPDH MYH7 MYF5 PAX7
Column: 41538_2025_Article_480.nxml-Table_1-Gene

Paper: PMC12215071
